Gene lists read by software from the paper's tables and supplementary files (Rummagene). Names were converted to human gene symbols, whatever the organism studied; row order is not kept.

Genes (116): HIP1 NFYA ABHD5 PCNT ABRAXAS1 KLF5 RTN1 SFRP1 KLF6 SERPINH1 TNKS TIMP3 HSPH1 MAP2K4 PCSK7 PLK1 HSP90B1 EWSR1 TDG HSPA8 JDP2 ST6GAL1 NHLH1 CKAP4 CLIP1 TSC22D1 MAP3K5 UIMC1 HIP1R CHAF1B CCN2 RAD50 MYOC NR0B1 SIK1 KAT2A PLAG1 CAPS2 MLST8 DACT1 HSPA2 DNMT3B ABCC2 PIF1 HSPB8 INHBA DOCK1 STIM1 SLK YKT6 TLE4 P3H1 PPP6C ATF4 KIF11 ASPM BAG1 E2F7 RHOC VPS8 HSPA4 RAD21 CCN1 STING1 DBF4B ORC2 SYT4 CDC20 KIF4A RFX2 DNAJA1 UHRF1 HSPA5 TUBA3E AMH IKBKB CDC14B RCC2 FAF1 TACC3 PTGES2 CHFR ERCC3 MBTPS2 SCFD1 NEDD9 DDR2 CREM HSP90AA1 BAG3 ENG TENT2 FANCI LARP6 CYB5R4 RASGRF1 SOX7 EZH2 SP5 TECR MYCN NTNG1 WNT4 RANBP10 ORAI1 SMAD6 SQSTM1 DNAJB6 TLK1 RAD17 GTSE1 TDP1 CBLN1 MYO6 MAGI2 ALG1
Column: 12192_2015_621_MOESM4_ESM.csv--symbol_of_Symbols
Caption: 12 separate flasks of control or heat-stressed LMH cells (Table 1). A total of 15,9**4**  A complete comma delimited list of symbols and names for all genes discussed in ths paper. (CSV 6 kb)

Genes (676): SH3GL2 PRLR PAQR7 EXOC6 DTNA UBE3D UBE2R2 ARMC9 PEX5L PLCB1 TENT2 DNAJA1 TOX2 UHRF1 MBIP CDK5RAP1 TRMT61B KIAA1217 PAFAH2 TARS3 CYTH1 GPR37 BHLHA15 RFX2 TACC3 EYA2 DNAJC17 TSC22D1 ORAI1 HSPA8 BCLAF1 TRMT11 SLC9A9 OLFML3 HEMK2 NRG3 GNAO1 CCDC93 EMILIN2 TMEM170B HENMT1 ATF7IP TDG BAG2 TMED8 BATF3 UIMC1 KEL NETO1 SLK CDC14B HNRNPDL SFRP1 LRAT DDX42 MPST MKLN1 EXOC3 DACT1 AMH MEF2D GFAP ATP2B4 USP5 HFM1 HSPA5 ZFYVE21 CAPSL STEEP1 DNAJB5 LRP2BP ARL6IP4 ASPA SYNM IL1B CHMP1A LGALS4 ATP9B ERCC3 CCN2 SUGP1 SERPINH1 EHBP1 RPUSD4 BAG1 PID1 CYB5R4 ABCC6 SLC26A11 METTL14 FARSB CDH12 ADAM32 AFG1L EML1 PXYLP1 NCF2 L2HGDH GPN3 CAND2 PLXNA2 NEDD9 CCDC60 RBSN GLUD1 IQCH CEP78 TENM2 CCDC122 MCF2 STIM1 TXNDC11 C5orf22 HPS1 RTN4RL1 ATP8A1 RUNX1T1 P4HA2 NEFH ENG DOCK10 NME3 ALPK3 TRIM25 USP42 KIAA1143 TRIM37 PLCH1 CRISPLD1 INTS10 SGPL1 RANBP10 TTC14 XPO1 CDK5RAP2 PABPC4 WDR26 PLK1 ABCE1 RHBG EPHA7 BRF1 PDSS2 FGGY RPS6KC1 BAG3 PSAT1 GAS2L3 PIF1 PNLDC1 HMGCS2 TULP4 CCN1 LAS1L NEFL MYOC FAHD1 XPC EPB41L1 CASP9 ADCY1 HNMT MRPL41 SP5 NSUN2 TNN TRDMT1 TLK1 CYRIA SGSM2 SGTB SYNPO2 FGA WNT4 SULT6B1 DIS3L2 ABCD4 GRIK4 ADAM23 EXD3 DNMT3B DPH2 NMNAT3 CHAF1B TNKS SEMA7A FANCI HMOX1 SPAG4 CEP89 EIF2AK1 TRPV2 OGFOD2 SLC60A1 SLC26A5 TIE1 AIRIM LONRF3 LAMC2 CRIM1 GREB1L UGT1A1 YTHDC2 CPTP NPNT POP4 OPA1 DDX5 TBL3 RIPOR2 BEST3 SOX7 MAP2K4 HNRNPD MOCOS RAD17 ERC2 KCNE3 ZNF462 FAM43A SAMSN1 C1QTNF4 PANK2 G3BP2 CDC20 FSCN2 XRN1 CCDC149 DRC3 EHF SLITRK3 PCDH7 CPSF3 DBF4B MRTO4 SPECC1 SPTSSB ARHGEF7 TELO2 ANKRD10 DLGAP1 HNF4A BTN1A1 MICALL1 IL1R1 ARK2C PIGS TMEM68 RAD51AP1 DCHS1 PACS2 SLC29A1 ARHGAP20 KLF6 OBI1 PLEKHA6 B3GLCT PCGF6 RRM1 ZBTB40 MOGAT2 TAS1R3 DENND1A GLDC ELOVL2 KIF11 NEMP2 HSP90AA1 TBX6 SLC24A3 RNF213 ABHD11 GALNT13 NFYA MYO7B JDP2 UNKL CHFR PCYOX1L IMPG2 ZDHHC23 VPS33A RNF128 EDEM1 TBC1D22A CENPQ SDF2L1 KCNK5 SLC20A2 ICE2 HORMAD2 AOC3 HSPA14 SHPRH MOV10 YKT6 SOX2 KHDRBS3 NPFFR1 PTGES2 DSC2 GTPBP10 CBLN1 PTK2B ABRAXAS1 LHPP CRISPLD2 PANX2 KIF3A PCNT NPL LHFPL2 TENT5D RCC2 NEFM HSPB8 HLF CDC42BPA TRA2A IGHMBP2 UPF3A CWF19L1 VRK1 ZNF414 BEND6 DIPK2A PPP1R21 NECAP1 ATF4 EZH2 SQSTM1 IMPA1 LSS ARRDC3 ORC2 COL6A1 IARS2 DNAH3 DOCK9 GRK7 KPNA2 CD101 SEMA6A SLC22A4 P3H1 INHBA MTERF2 CBS NOXO1 NEURL1 SLC38A2 MAT2B RSPO3 VPS11 SYNGR3 MPHOSPH9 DNAJB6 PHACTR1 PDGFRB CLIP2 USP45 ANKZF1 KLHL42 NTNG1 ZNF608 ACSF3 HMG20A ZBTB8A ENTPD4 GCNT4 ELP2 CKMT1A KAT2A COL6A2 E2F7 SYCP2L CFAP65 CPEB4 BRPF3 KLHL40 TDP1 GPCPD1 ST3GAL5 UST KBTBD12 MOS GDAP1 POLR1E ADPRM SRSF5 CYTIP GLCCI1 RBPJL FCHO2 IQCK CEP76 HSPA2 RASGEF1C PDE10A OAZ2 PYCR2 SLC2A12 LRSAM1 TMEM131L TMTC1 MAP4K4 LRRN4 VPS8 ECD OSBPL9 CLIP1 VBP1 PYROXD1 GTF2E1 SLC7A2 STING1 CHRNA9 ALG1 DCAF6 MBTPS2 PPM1J CREM CDK18 SLC12A4 EIF4A3 IKBKB UBB TIMP3 PPP1R3D APPL2 MLST8 HSP90B1 GLRA1 HIP1 AIP QTRT2 SEMA3G ST6GAL1 GPATCH2 FBXO31 SSTR3 TYRO3 DIXDC1 NEK3 AFAP1 TLE4 MELK ANAPC4 NT5DC3 DICER1 LHFPL6 RAPSN DAO ADGRG6 SMAD6 KIF20A NCAPD3 D2HGDH PPP6C SLC66A1 MTMR14 OGDH MCC MLF1 TBC1D14 SYT4 TUBA3E PYGB TINAG TIPE1 SLC46A3 P2RX4 RTN1 GTSE1 SLC25A12 MGLL ARSI PBX3 ZWILCH PIK3C2A SLC2A10 BMAL2 TTC17 KLHL26 PRKAR1B C1QTNF12 DENND2D NOXA1 ATG16L1 SENP8 CPQ CHORDC1 PABIR1 PIDD1 RIPOR1 RXFP1 IPO9 DOCK1 NR0B1 AKR1B10 UBA3 PHC1 GTPBP8 OTUD1 PCSK7 PRKCB EFHD2 HECTD3 BRAT1 TTF2 SCNN1A OTOA ABCA4 PLAG1 ACBD5 CAPN2 CSNK2A1 ZC3HC1 JMJD6 SNX5 SERPINB6 SH2D4A SIK1 DLGAP5 LRRC66 TMEM35A BUD23 GSDME FGF14 MAP1A SAMD4A ADAT1 TOB2 LCA5L RASD1 DNAJA4 DAAM1 RHOC ANKRD13A PLEKHA2 EMC2 RBM47 NUP85 VWA1 MAP3K5 ARHGAP19 TAF15 TRIP13 NISCH TMEM106B UFL1 NAE1 UVRAG GALE DCTN4 CARMIL1 PRDM11 LARP6 SMPD2 TEX14 HSPH1 SEC16B SCARF1 SNTB2 MMAB SYNC EFR3B MYCN NLRP3 POLR2B SLC39A6 HIP1R TSEN54 SLC25A47 MAGI2 PSPC1 GPR17 RAD50 NPHP4 TRIB2 RND2 GNRH1 TAT NCKIPSD PPP1R14D VDAC3 IP6K3 HERC3 CAPN13 CMTM6 CAPN10 DND1 ACSM5 RASGRF1 EXOSC9 CKAP4 PIGC TUT7 TLR3 ARSK SLCO3A1 HSPA4L SCFD1 EWSR1 SH3PXD2B PPP2R3C TTC7B BCAT1 ABCC2 ARL11 SYNRG SENP2 MAEL GPT2 SLC67A2 SNX29 AMPH GSAP ORC3 SLX4 RSPH14 UCHL5 ACTL6A MTUS2 ATP6V1A C1orf210 TADA2A RNF170 KIF4A PMM2 CXCR4 PSTPIP1 PSMD9 RAD21 PRPSAP2 DMXL1 MEX3B CYP3A7 ABHD5 UTP6 KLF5 IKBKE STAB1 TRAFD1 SCN5A HPDL GGT7 FCSK MYO1F NHLH1 APBA1 NR2E1 MYO6 APTX ADCY5 IDH3A HPD RMDN2 FAF1 HSPA4 FLRT3 LTBP2 B4GALT6 SFMBT1 DHODH TECR CAPS2 HIGD1A DDR2 UPP2 SLC35F6 KCTD8 ASPM CRACR2A SLC38A6 CRCP
Column: 12192_2015_621_MOESM2_ESM.csv--Symbol
Caption: Over **2**  812 genes differentially regulated by heat stress. Comma delimited file of all genes that were differentially regulated by heat stress with a P value less than 0.01. (CSV 83 kb)

Genes (13): HSPA5 DNAJA1 HSPA4 HSPB8 SERPINH1 DNAJB6 HSPH1 HSPA14 DNAJC17 HSPA2 HSP90B1 HSP90AA1 HSPA8
Column: 12192_2015_Article_621.nxml--Symbol
Caption: the chromosomal locations of the heat stress responsive genes defined in this study (Table **7**)  Heat Responsive genes mapping to QTL locations that regulate body temperature. QTL locations were obtained from the Animal QTL DatabaseNSUN2MOCOSPDE10APNLDC1SHPRHUSTEXOSC9SYNPO2METTL14TLR3SLC7A2KCTD8ATP8A1RBM47CHRNA9PCDH7ANAPC4CCDC149TBC1D14AFAP1TACC3LOC423899BAG3LHPPDOCK1

Genes (24): RBM47 LHPP MOCOS SLC7A2 KCTD8 TACC3 UST AFAP1 EXOSC9 NSUN2 PCDH7 TBC1D14 BAG3 CCDC149 ATP8A1 TLR3 CHRNA9 PDE10A PNLDC1 SYNPO2 METTL14 ANAPC4 DOCK1 SHPRH
Column: 12192_2015_Article_621.nxml--GENE

Paper: PMC4595433
